Paper: PMC12513369 (part 3 of 5)
Source: Rummagene, which extracts columns of genes from supplementary tables. Genes are given as human symbols even where the study used another organism, and not in the table's order.

Column: gutjnl-74-6-s004.xlsx-blood-Unnamed_1
Genes (194): ANAPC16, ANKRD12, SMDT1, RPL41, RPL7, TRAT1, RPS27A, NCOR2, RPL23A, RPL18A, SNRPD2, RPS14, GSTK1, LTB, RPL22, RPS10, RPL10A, CD52, LAT, RPLP0, RPL14, UQCRB, TSTD1, RPL3, EEF1A1, TMA7, CUTA, LEPROTL1, EEF1G, RPL31, RPS21, CD2, TXNIP, RPS8, RPL30, FXYD5, RPL17, RPL34, TOMM20, SLFN5, RPL23, RPL35A, UXT, SKP1, CCR7, ATM, CD3G, NPM1, ARL4C, HNRNPA1, RPL9, HSP90AB1, RPL27, COX6C, SSR2, EIF3K, RPL28, RPS15, CRIP1, EMP3, CD7, RACK1, RPSA, RPL26, RPS12, RPL38, SARAF, SPOCK2, APRT, HINT1, NSA2, NOSIP, BCL11B, RPS4Y1, RPS15A, IL32, CD27, RPS11, ISG20, ERP29, MIF, PFDN5, RPL13A, COX7C, GIMAP4, BTF3, RCAN3, RPS7, B2M, GIMAP5, RASGRP1, RPL6, EDF1, PTMA, EIF1, RPL10, FOXP1, RPS25, EEF1B2, RPS16, EIF4A2, RPL36A, RPL39, RPL36, NACA, CD3E, TLE5, RPL27A, UBA52, ITM2A, RPL29, C12orf57, RPS19, CLEC2D, C19orf53, RPS3A, OXNAD1, RPS18, COMMD6, RPS28, RPS24, LEF1, RPL5, SRSF5, GIMAP7, RPS2, LCK, RPS29, RPL11, EVL, RPL4, RPLP2, RPL37, RPL8, RPL7A, RHOH, RPL32, CD48, OCIAD2, NOP53, RPS4X, ETS1, TOMM7, CYTIP, SATB1, RPS27, RPL36AL, CIRBP, RPS20, HSPA8, RPL12, SLC25A6, RPL24, SOD1, HSPE1, DDX24, RPL35, RPS23, EIF3G, PLAAT4, GCC2, RPLP1, UBXN1, TRAF3IP3, RPL15, TCF7, EIF3H, TMSB10, RPS6, KLF2, RPS17, MAL, RPL18, RPS3, RPL37A, PEBP1, RPS5, BCL2, NME2, RPL13, INPP4B, FAU, SEPTIN6, CD3D, RPS9, LDHB, RPL21, EEF1D, RPL19, EIF3E, RPS13, TPT1, IL7R, EEF2

Column: gutjnl-74-6-s004.xlsx-blood-Unnamed_2
Genes (501): ATP6V1B2, ATP6AP2, ARPC2, BRI3, RAB5IF, PABPC1, PRELID1, RHOA, WAS, SPI1, IRAK3, ANXA2, SLC11A1, FGR, PFDN5, P2RY13, CASP1, MT-ND1, TMEM33, STAT1, SP3, TNFRSF1A, WIPF1, SLC25A3, MYADM, CD74, DPYSL2, FTH1, CRTAP, HCK, CCDC69, QKI, MED13L, PLEKHO1, GDI2, DOCK2, VAMP5, EIF3L, FGL2, RHOQ, MS4A7, KCTD12, PTAFR, RAB11FIP1, ADAM10, AGO4, TSPO, JAK2, ATP2B1, AOAH, SLC25A6, SDCBP, CSTA, DDX17, EVI2A, IGSF6, TRAPPC5, GASK1B, RNF130, RBMS1, KLF10, ADA2, RBM47, MT-ND2, GRK3, POU2F2, NCOA4, CD68, APLP2, ATP6V0C, HLA-DMA, CD300E, DDX3X, IFNGR1, LYZ, TNFRSF1B, MCL1, TMEM170B, SPG21, TIMP2, AIF1, AP2S1, C19orf38, TYMP, TUBA1A, RASSF4, SLC24A4, SP1, SH3BGRL, IER2, PLXNC1, CLEC7A, RASSF3, HNMT, STAT6, DPYD, PIK3AP1, CUX1, LRRK2, NCF2, IRF1, THEMIS2, STX11, TGFBI, DUSP6, EVI2B, SULF2, TPP1, LY86, FBXL5, HLA-DMB, RHOG, NCF1, ZFP36L1, SKAP2, CD36, CMIP, ARPC1B, CD86, SSH2, MOB1A, OGFRL1, SCPEP1, ZNF217, PLBD1, UBE2D3, EEF2, SMAP2, CDV3, NFKBIA, GLIPR1, ZYX, IFNGR2, PTEN, JUND, ITM2B, CCNY, FAM120A, PNRC1, PCBP2, CRIP1, LAPTM4A, NIPBL, WARS1, BNIP3L, ITGA4, SEC11A, EIF1, LRRC25, ANXA5, TAOK1, CD4, SLC7A7, LGALS1, CMTM6, MS4A6A, MARCHF1, RGS2, STX7, ATG3, CAPNS1, EMP3, IL10RA, NAMPT, LTA4H, CFD, MPEG1, FCGRT, MYCBP2, PTPRC, FCN1, CTSH, ZFAND5, CYTH4, CYBA, HLA-DPA1, GNB1, APOBEC3A, MYO1F, MTPN, HERPUD1, NAAA, IQGAP1, RNASEK, SAMHD1, EIF3M, CD55, VCAN, CSDE1, TNFSF13, PECAM1, PPT1, PAK2, CD44, PTPN6, MAFB, CAPZA2, TMEM154, GAS7, FYB1, YBX1, ZNF385A, TLR4, NAIP, MBD2, CNBP, CTSS, CARD16, NPC2, RASSF2, RBP7, CYBB, ACTB, MYD88, ANKRD44, ZBTB7A, YWHAB, RTN4, USP3, NOTCH2, HLA-DRB1, NHSL2, TRIM38, NFAM1, LAPTM5, ZFP36, CNPY3, CSK, SH3BP2, PTBP3, YBX3, PYCARD, IL17RA, MAP3K2, SQSTM1, PPP1CB, CYP1B1, NUMB, ASAH1, TBXAS1, FOS, HLA-DPB1, SELL, TMBIM6, CCDC88A, HNRNPU, BAZ2B, MT-CO1, PTP4A2, DENND10, H3-3A, HLA-C, C1orf162, DYNC1H1, EIF4B, RAP2B, METTL9, VPS13C, KCNE3, APOL6, ARHGAP26, XAF1, RNF13, STK17B, LILRB1, PCBP1, TMEM176B, SHTN1, PSAP, LY96, PUM1, HLA-B, CERT1, TNFSF10, DYNLT1, XRN2, FMNL1, CTSZ, C6orf62, DUSP1, CREB5, RBPJ, HSD17B11, LYST, KMT2C, RNF149, GNAI2, MAP3K1, CX3CR1, VMP1, FLNA, TUT7, RNF213, SERP1, CCR1, TGOLN2, TKT, RAB10, TET2, ATP6V0B, MSN, CD163, GTF2I, NAGK, CLTA, TRIP12, YIPF4, WSB1, CLEC4A, NUP214, EIF2S3, KLF6, VSIR, SPTLC2, YY1, GNS, BLVRB, SFPQ, SERPINA1, CYRIA, EIF4G2, BACH1, PICALM, DMXL2, SH3BGRL3, ATP6V0D1, TLR2, HLA-DQB1, COPA, SYK, PRAM1, S100A4, CALM2, CAPN2, UBE2D1, DAPP1, FKBP15, ARID1A, LGALS9, CEBPD, RAC1, PAK1, GLUL, TXNIP, PTPRE, CFP, AHR, SETX, CDC42EP3, GPCPD1, CELF1, CSNK1A1, DAZAP2, MFSD1, EMILIN2, SSR1, TNFSF13B, LRP1, FTL, CLEC12A, SAT1, JMJD1C, GRB2, JUNB, LCP1, TYROBP, HLA-DRB5, SNX2, CD302, GRN, CLTC, MNDA, FCER1G, HOOK3, MACROH2A1, PILRA, FOXN3, ZEB2, AP1S2, ACSL4, CPVL, CPPED1, SNX10, ACAP2, EIF3A, SCAF11, SOD2, TFEC, HCLS1, STXBP2, NCKAP1L, RNASET2, HIPK3, PIAS1, ATP6V1A, CAPG, RPS6KA3, S100A10, RNASE6, PGK1, CTNNA1, HLA-DRA, COTL1, IL6R, CTSD, IL10RB, VIM, TMEM165, CD93, MEF2C, FPR1, RCSD1, MGAT1, RXRA, LILRB3, ARHGAP30, SCO2, ITGB2, FKBP1A, LSP1, DICER1, IFI16, MAP3K3, UTRN, LAP3, LGALS3, WASHC4, MARCKS, LST1, PLXDC2, EIF4A1, CD33, CR1, S100A6, UCP2, TMEM167A, KIAA0930, ACTR2, PRKAR1A, ERBIN, BNIP2, GBP2, HELZ, TMSB10, CD14, USP15, TMT1A, NACC2, PARP14, SNX27, CCNI, CEBPB, TNFAIP2, GSTP1, PRKCB, GNB2, LAMP1, C9orf72, CST3, ITGAM, ZDHHC20, FCGR2A, OSBPL8, CCR2, S100A11, MEGF9, SMCHD1, SRRM2, LMO2, SCIMP, SIRPA, IFI30, CTSB, LILRA5, LYN, ARRB2, WASF2, CAST, LILRB2, EFHD2, C5AR1, RIPOR2, STAT2, OSBPL11, ZNF106, GABARAP, LGALS2, ZFP36L2, LRRFIP1, DOCK8, AKAP13, SLC8A1, JAML, CSF3R, TLR8, ATP5MJ, UBE2R2, MAN2B1, GNAQ, ALDH2, AHNAK

Column: gutjnl-74-6-s004.xlsx-blood-Unnamed_3
Genes (167): ATP8B4, PRDX5, SPN, HSP90AA1, HMGB1, SMC1A, SRSF2, OAZ1, NCF4, ANXA1, TALDO1, DEFA3, CAT, ACTN1, CD24, MACROH2A1, RAB31, STOM, UGCG, S100A8, SMC4, NDUFA13, GCA, ANP32E, MS4A3, ATP2A3, SPTBN1, LAIR1, ANKRD28, TPM3, LDHA, RTN3, RAB13, CTSG, ARFGEF1, ENO1, H1-3, MIS18BP1, CYP4F3, RAB32, RFLNB, TSPAN2, CST7, CENPF, VAMP8, TENT5A, GSTO1, ENTPD1, BASP1, GYG1, TUBA1B, APP, NUCB2, SUZ12, PSMB3, DDX17, RIF1, CEACAM6, OLFM4, VAT1, ALOX5AP, FAM111A, H1-4, PDZD8, DMXL2, ATF4, P4HB, TOP2A, YWHAH, CD63, DEFA4, MAPK14, GSTP1, TMEM87A, H4C3, LAMP2, LPCAT2, RPN2, VSTM1, ZNF207, MTDH, SLPI, HMGB2, HSP90B1, HMGN2, ANP32B, FBXO9, ANXA3, SERF2, ELANE, PTPN7, CEACAM8, B4GALT5, FNDC3B, H1-5, PSMB7, PKM, FUT4, MKI67, PLAC8, RPL22L1, MYL6, CD82, TRA2B, CITED2, HNRNPH1, DEFA1B, COX4I1, EMB, MT-ND4, SERPINB1, HMGN1, SLC40A1, NASP, S100A9, S100P, SRGN, RRM2, HDGF, TKT, DNAJC13, CYSTM1, CPNE3, SCP2, HNRNPU, BPI, LRRFIP1, CANX, PCLAF, FOLR3, RNASE2, LYST, LBR, MRPL51, H1-2, CALM1, DUT, STMN1, IRF2BP2, RAB27A, H2AZ2, SYK, MPO, MARCKS, TMEM123, MT-CO3, DEK, TUBB, HNRNPA2B1, RGL4, FAM107B, CD59, ACTR2, GPI, ABCA13, BAZ1A, PGD, TXN, MSRB1, GSN, MNDA, SLC44A1, GAPDH, UQCRFS1, H2AZ1, PCNA, AIG1

Column: gutjnl-74-6-s004.xlsx-blood-Unnamed_4
Genes (189): CLEC2B, PRMT2, RUNX3, SYNE2, CYBA, CCL4, SLFN5, IL2RG, RPS7, EDF1, ADGRG1, STK4, SON, LYAR, TLE5, PSME2, IRF1, EIF4A2, CDC42SE1, MT-ND5, RPS27A, NKG7, ETS1, GIMAP4, GNG2, AKNA, ATM, PSMB9, PARK7, PPP2R5C, GZMM, EMP3, NUCLEOLIN, B2M, RPS14, TOMM7, CD48, GPR65, PSMB8, GZMA, KLRG1, SEPTIN7, RPL10, PTPRC, PTPN4, HLA-C, NHERF1, CX3CR1, RPL17, RPS29, PPIB, GBP5, APOBEC3G, KLRB1, CCL5, DDX5, GZMB, CD7, MT-ND3, PYHIN1, PLEK, NDUFA12, XCL2, RPS4Y1, C1orf56, CD3E, HOPX, PSME1, APOBEC3C, KLRF1, GZMH, MSN, RPL37A, HCST, PSMB10, SUB1, CLEC2D, SRSF7, SRSF5, HSP90AB1, CLIC1, GNLY, FYN, RPL27, EIF3G, MT-CO1, RBM39, MT-ATP6, RASGRP1, ID2, TRAF3IP3, SKAP1, HLA-B, N4BP2L2, SRP14, DDX24, HLA-A, MYL12B, SSR2, MT-CO2, ARL4C, ATP5IF1, CD2, RPS18, RPL23A, UTRN, PPIA, SNRPD2, KLRK1, CTSC, CD53, ITGB1, CTSW, RPL41, RPL35, RORA, COX6C, RPL7A, TMA7, PCSK7, HSPA8, OPTN, RPS4X, IKZF3, RPS27, EVL, MBP, MT-CYB, LY6E, DENND2D, RPL36AL, TXNIP, IL32, RPL3, C12orf75, KLRD1, CALR, CD99, RPL5, PRKCH, RNF213, CD52, PRF1, RPS3, RPS26, LCK, CST7, IL2RB, KLRC1, HLA-E, CMC1, GIMAP7, PLAAT4, DBI, CRIP1, RPS15, PRKACB, RPL6, TMSB10, NCOR2, RPL26, CD247, RPL30, RPS24, FGFBP2, HLA-F, MT2A, MYL12A, SAMD3, NDUFB2, FCGR3A, JAK1, NDUFB7, RPL24, RPS19, CALM1, IFI16, MACF1, DNAJC8, LBH, RPL14, BTN3A2, CD3D, RPS15A, DSTN, ITGAL, RESF1, SPCS2, CD3G

Column: gutjnl-74-6-s004.xlsx-blood-Unnamed_5
Genes (184): STOM, ACTG1, MTDH, GMFG, ABHD5, CPNE3, MMP8, LPCAT2, B4GALT5, ZNF207, RFLNB, DNAJC13, RAC2, PGLYRP1, PGD, FPR1, CD55, VASP, HSPA1A, TSPO, CD177, GRN, FLOT2, ATP8B4, CKAP4, GPI, ANP32E, LAMP2, PYGL, H1-4, CD59, ABCA13, GSN, LCP1, FCER1G, PLCG2, MYL6, DEFA3, TALDO1, OLFM4, SLC2A3, GLRX, S100P, MKI67, S100A8, CCPG1, BPI, TUBA1B, WSB1, CNN2, H2AZ1, ARFGEF1, PPP1R12A, ACTR2, PKM, FAR2, SERPINB1, EMB, CPEB4, IER2, TCN1, APMAP, CD24, DEFA4, ARG1, MS4A3, CYP4F3, HMGN2, CALM1, CFL1, CCND3, IRF2BP2, PFN1, SERPINA1, H4C3, ARPC2, BAZ1A, RTN3, YWHAH, CD63, SORL1, PLP2, S100A9, TENT5A, ENTPD1, HSD17B12, ACTB, MEGF9, ACTR3, S100A6, CEACAM1, TUBB, CMTM6, ATP6V0C, TPM3, TSPAN2, RGL4, H2AZ2, STMN1, VIM, CTSD, HNRNPA2B1, ANXA1, PLSCR1, FYB1, METTL9, MAPK14, ENO1, ACSL1, CCNL1, BAZ2B, PLAC8, SVIP, PADI4, LPGAT1, ADSS2, GBA1, CYBB, MCEMP1, KLF6, MSRB1, CSF3R, ANXA3, CENPF, SRPK1, CAST, NCF4, CAP1, MXD1, GAPDH, BST1, HSP90AA1, GCA, ITGAM, ARPC5, SQOR, LRRFIP1, TMEM123, LBR, CYSTM1, MNDA, H1-2, LTF, SRGN, BASP1, KIF1B, CDA, H1-3, CD164, RTN4, GYG1, SPTBN1, CEACAM8, CHI3L1, BLOC1S1, RAB31, RAB27A, LYZ, IL17RA, LYST, LCN2, SYNE1, PRDX5, HP, CEACAM6, TXN, FOLR3, ADGRG3, RNASE2, S100A12, UGCG, TOP2A, MYH9, SLC40A1, FBXO9, FAM107B, IRAK3, TKT, SLPI, PIP4P2, ALOX5AP, P2RY13, HMGB2, LDHA

Column: gutjnl-74-6-s004.xlsx-blood-Unnamed_6
Genes (177): CD99, RACK1, RPS10, RPL5, RPL15, SUB1, HCST, MT-CYB, ATM, PRF1, LBH, COX6C, CD3G, TXNIP, RPS28, PLAAT4, PTMA, EEF1D, RPL6, ETS1, TOMM7, EMP3, PSMB9, NKG7, IL32, RPS7, HLA-C, GBP5, RPL35, NPM1, RPL10A, CRIP1, DDX5, RPS6, RPL23A, PTPRC, SEPTIN7, FAU, CLEC2D, APOBEC3G, LDHB, HLA-A, RPL27A, B2M, SKAP1, COX7C, KLRG1, TMA7, LCK, RPS23, UQCRB, LYAR, HLA-E, RESF1, RPS3, KLRD1, RPS29, RPS4X, HSPA8, RPL36A, KLRK1, RPS14, RPL26, GZMK, RPL35A, CDC42SE2, RPL22, RPL36AL, RPLP2, RPL14, RPS24, EVL, SRP14, RPL18, CD52, EEF1B2, RPL32, RPS27A, EEF1A1, RPL41, C12orf57, ISG20, RPL13A, RPS18, IL7R, RPL21, ITGB1, RPL17, RPL31, RPS19, ARL4C, HLA-F, MT-CO1, MT-ND5, APRT, SRSF7, FYN, RPS16, RPLP1, RPS5, RPL11, PYHIN1, RPS25, RPL37, RORA, RPL3, ANKRD12, CD48, RPL19, TMSB10, BCL11B, CD247, RPL28, PSME1, RPS26, RPL38, GIMAP4, MT-ATP6, GZMH, LTB, CLEC2B, KLRB1, DDX24, SLFN5, TC2N, GZMM, SAMD3, RPL7A, MT-ND3, CD3E, RPL37A, GZMA, RPL36, COMMD6, RPL13, SEPTIN6, GIMAP7, RNF213, CD2, IKZF3, MT2A, RPS15A, RPL39, RPS15, NCOR2, PPP2R5C, SYNE2, GIMAP5, RPS3A, RPL18A, RASGRP1, RPS12, CD3D, TLE5, ATP5IF1, CCL5, IL2RG, RPL34, NUCLEOLIN, RPL24, LAT, RPL29, RPL30, CTSW, OPTN, SRSF5, ITGA4, RPS27, RPL10, RPS21, HINT1, RPL8, MT-ND6, HLA-B, RPSA, TRAF3IP3, EIF1

Column: gutjnl-74-6-s004.xlsx-blood-Unnamed_7
Genes (198): MDM4, MT-ND6, BANK1, UCP2, RPS17, FAU, RPL13A, CD52, RPS15, RPL36, NOP53, RPS28, DNAJC10, MT-ND4, NPM1, MS4A1, PCDH9, RPL21, RPS27, ARHGAP24, HSP90AB1, FCRL1, RPS18, PAX5, RPL23A, RPL26, RPS2, SUB1, HLA-DOB, RPL35, MT-CYB, PTMA, CD72, CXCR4, SPIB, RPL6, RPS9, UBA52, HLA-DMB, MT-CO1, RPL15, LIMD2, BCL11A, NCF1, RPL32, RPL35A, RPL11, SYPL1, RPS7, CYB561A3, RPL8, CIITA, EIF4A2, RPL18, RPL30, MT-ATP6, TOMM7, COMMD6, P2RX5, RPS11, RPL34, HLA-DRB5, RPL39, MARCHF1, RPL23, BTK, SP100, RPL14, RPL31, HLA-DRB1, EEF1A1, BLNK, RPL27, PLPP5, RPL3, RPS27A, RPL37A, CD74, RPS23, RPS25, CD22, BTG1, RPL19, RPL41, TLR10, EEF1G, P2RY10, RPL38, MT-ND3, RPS5, VPREB3, RPS16, RPS8, SP110, PPM1K, PPIA, CD79B, RPSA, MT-CO2, IKZF3, PLCG2, HLA-DPB1, TNFRSF13C, AFF3, RPS13, RPLP0, MT-ND4L, ISG20, RALGPS2, RPL36A, RPS19, EAF2, EIF3E, RPL22L1, RPS24, EBF1, RPS10, NME2, RPL9, NIBAN3, NACA, HLA-DRA, RPS6, RPS21, MIF, TCL1A, ZCCHC7, TXNIP, POLD4, RPL22, PFDN5, PARP14, IRF8, FOXP1, RPL17, MEF2C, SLC38A1, CD37, LBH, PNISR, SMIM14, RPL27A, RPS3, RPL12, SEC62, CLEC2D, QRSL1, RPS12, HVCN1, RPL10, RPS29, GAPT, LTB, RACK1, FCER2, EEF1B2, RPL13, LY86, RPS3A, RPL7A, SELENOH, HLA-DQB1, RPL28, ANAPC16, PLEKHA2, RPL29, DDX5, JCHAIN, RPL10A, HLA-DMA, BIRC3, HLA-DQA1, RPL5, FCMR, RPS4X, RPL37, RPL18A, TMSB10, SNX2, STX7, PARP1, SWAP70, RPLP2, RPL24, KIAA0040, HLA-DPA1, TCF4, RPL4, NSA2, RPS26, RPS20, COX7C, RPS15A, ERP29, CD79A, SP140, ATP6V1G1, POU2F2

Column: gutjnl-74-6-s004.xlsx-blood-Unnamed_8
Genes (174): ZNF207, NUCB2, MTDH, RPS26, RAB31, PRTN3, H1-3, UGCG, EMB, DMXL2, DEK, SERF2, APP, DEFA3, RAB32, CEACAM6, AZU1, STMN1, SMC4, TXN, P4HB, UBE2J1, PCLAF, TPM3, STT3B, LRRFIP1, CD24, MACROH2A1, MIS18BP1, SURF4, RPL22L1, NDUFA13, S100P, HSP90B1, EIF3A, EDEM1, CEACAM8, SCP2, SPTBN1, CELF2, RPL7, LYST, MS4A3, TALDO1, PRDX5, SRSF2, GPI, SLPI, PDZD8, HMGN1, RPS20, HMGB1, SRGN, FUT4, TUBA1B, NDUFC2, MT-CO3, MARCKS, CTSG, FNDC3B, CBX3, IRF2BP2, COX4I1, CITED2, RGL4, ACTN1, KDM5B, RNASE3, RPLP1, SPCS3, CST7, LPCAT2, CALR, HSP90AA1, RNASEH2B, DEFA4, PDIA3, H2AZ2, SRP72, CD63, SSR3, RPN2, ATP8B4, TMEM123, SSR4, TUBB, HSPD1, PDIA6, HNRNPD, BASP1, CD59, SYK, HSPA5, H2AZ1, NDUFB9, YBX1, EIF4A1, B4GALT5, GAPDH, ANP32E, CENPF, DUT, SSR1, ATP2A3, ANKRD28, GSTP1, HMGB2, PGD, HNRNPH1, FAM107B, CAT, LAIR1, MT-ND1, CSTA, H4C3, RPS17, MT-ATP8, HNRNPA2B1, GSN, VAMP8, SLC44A1, SPN, MT-CO2, SEC61B, ENO1, AIG1, RPLP0, RPA3, NASP, NDUFS5, OAZ1, HMGN2, IFT57, PCNA, ANXA1, MRPL51, PPIA, SERPINB1, MT-ND2, MT-ND5, PTPN7, PSMB3, CANX, VAT1, GSTO1, PLAC8, UQCRFS1, PSMB7, MKI67, ENTPD1, ANXA3, PTMA, PKM, MPO, TENT5A, FBXO9, RPN1, HNRNPU, ACTR2, ELANE, CD82, CDK6, RNASE2, TMEM87A, RAB13, ANP32B, BAZ1A, ATP6V0B, HDGF, MT-ND4, TOP2B, PPIB, MYB, BPI

Column: gutjnl-74-6-s004.xlsx-blood-Unnamed_9
Genes (240): RPS7, CEP78, ISG20, B2M, CALR, PRDM1, SUB1, MT-CYB, HLA-E, STAT4, LYAR, SH2D1B, COX6C, ARPC2, MLLT6, MSN, DBI, CORO1A, RUNX3, UFC1, TES, CST7, CD53, RAB29, HOPX, HMGN3, SYTL3, TXNIP, OPTN, ADGRG1, TLE5, PSME2, GNG2, GZMH, CD7, PLEK, ITGAL, OSTF1, C12orf75, DENND2D, EMP3, CYBA, PPIB, NDUFB2, CTSC, ATP5MC2, FCER1G, MT-ATP6, LY6E, MT-CO1, ID2, DDX5, SAP18, ARL4C, POLR2L, NCR3, SRSF5, GPR65, UBC, RPL41, CASP4, ATP5MC3, DNAJC8, NUCLEOLIN, TMA7, BST2, KLRK1, PSMB1, TXK, RAC2, IL32, GBP5, RPL3, IL2RG, PSMB8, CFL1, BTN3A2, HLA-F, HSPA8, CD63, TRAF3IP3, UCP2, SRSF7, RPS3, PYHIN1, CHCHD2, IFI16, BZW1, GZMM, GZMA, DAD1, GIMAP4, MYL12A, CD2, EVL, GNPTAB, BAX, APOBEC3G, RPS15A, TCF25, SNRPD2, SAMD3, RPL10, NHERF1, CD300A, MT-ND5, RPL14, CD52, CLEC2B, PLAAT4, DHRS7, NDUFA12, CDC42SE1, STK4, CMC1, ATP5IF1, PFN1, HCST, IFITM2, FGFBP2, NME2, BIN2, PSME1, JAK1, GSTP1, KLRD1, PRMT2, CD99, CTSW, APRT, PTPRC, SEPTIN7, PIP4K2A, ARL6IP5, CCL4, NCAM1, KLRB1, PSMB10, APOL6, TPST2, UTRN, PTGDR, RPL23A, PPP2R5C, XCL2, UBL5, CRIP1, PSMA5, FCGR3A, EIF3G, CLIC1, NDUFB7, CCND2, RPS19, GIMAP7, ETS1, SPON2, PCSK7, IL2RB, PSMB9, COMMD6, DOK2, RPL26, CALM1, SPN, RPS27, RPS24, TMSB10, SRSF3, ITGB2, ACAA2, MT-CO2, XBP1, TYROBP, RPL36AL, SYNE2, DRAP1, RNF213, PPIA, SH2D1A, PTMA, NKG7, BANF1, LIMD2, SRP14, KLRF1, RHOC, TMSB4X, EFHD2, NEDD8, RPS27A, PRKACB, KLF2, RAP1B, SSR4, RORA, C1orf56, MYBL1, HLA-B, SON, RPL17, CD3E, MT2A, RBM39, PTPN4, SLAMF7, ATM, SSR2, IRF1, LCK, TBX21, HLA-A, KLRC1, SPCS2, IKZF3, UBB, GZMB, HLA-C, GNLY, RPL35, APOBEC3C, ARPC5L, PARK7, CCL5, LITAF, RPL7A, CX3CR1, MYL12B, SLFN5, CARD16, EDF1, FYN, RPL37A, PRF1, SKAP1, DSTN, RBM8A, MBP, PRKCH, CD247

Column: gutjnl-74-6-s004.xlsx-blood-Unnamed_10
Genes (301): CD55, CDC42EP3, LCP1, GAPDH, FCN1, TNFSF13B, TYROBP, SNX10, PRKAR1A, TLR4, LILRB2, SH3BGRL, PRKCB, TMEM170B, CLEC12A, MT-ND1, NAIP, USP3, ADAM10, FTL, FCER1G, CCR2, TKT, ALDH2, IFNGR2, LYZ, PYCARD, PRAM1, SDCBP, UBE2R2, BLVRB, RNF130, C5AR1, CNPY3, AP1S2, RAC1, MCL1, CTSB, S100A12, NCF1, KCNE3, HLA-B, KCTD12, YWHAB, CFP, JAML, S100A4, TNFSF10, TLR2, PCBP1, ADA2, LRP1, IFI30, ATP5F1E, ANXA2, UBE2D1, C19orf38, RBP7, GLRX, H3-3A, ARPC3, BRI3, CLEC7A, ARPC2, CTSS, AIF1, SAMHD1, USP15, DAZAP2, TET2, CSF3R, CTSZ, RAB5IF, RHOA, FGR, RGS2, RNF149, CSDE1, EVI2A, HOOK3, SULT1A1, DOCK8, GTF2I, CAP1, SOD2, PTP4A2, CD300E, ZEB2, PPT1, PGK1, CYBB, TNFAIP2, VNN2, TNFRSF1B, ATP6V1A, KLF6, HSD17B11, HCK, LYST, CREB5, VCAN, TYMP, TPP1, MOB1A, JUNB, DUSP1, NPC2, APLP2, BST1, DPYD, LILRB3, AP2S1, SERPINA1, CEBPD, ZFP36L2, EFHD2, MGST1, VIM, ASAH1, AGFG1, MPEG1, LRRK2, NFE2, CALM2, ARHGAP26, TMEM167A, CD44, PGAM1, FKBP1A, CEBPB, PLBD1, PTPRE, CCDC69, GLIPR1, UQCR11, FYB1, CD14, STXBP2, SELL, DPYSL2, SKAP2, RAB11FIP1, PLXDC2, ATP6V0B, ACAP2, S100A6, TLR8, CCDC88A, EVI2B, GNAI2, ATP5MJ, ZYX, LRRC25, LGALS1, ACTR2, MEGF9, RNASEK, ZFAND5, CAST, NOTCH2, TALDO1, SAT1, FCGRT, RASSF3, CCNI, CYP1B1, GRB2, BACH1, CSTA, POU2F2, EIF1, RXRA, SH3BGRL3, PTAFR, IQGAP1, NFAM1, ARPC1B, LGALS3, PFDN5, FAM120A, METTL9, ACSL4, CD302, COTL1, S100A9, CCR1, ZFP36L1, CARD16, OSBPL8, TIMP2, MSN, PECAM1, PCBP2, NUP214, MS4A6A, TSPO, STX11, CST3, CD68, IL10RB, LYN, NUMB, GLIPR2, ELOB, CPVL, RNASE6, SLC2A3, IL17RA, NCF2, MNDA, CMTM6, PICALM, ZNF106, ITM2B, GABARAP, MAP3K1, FGL2, KIAA0930, CD93, VMP1, DICER1, C1orf162, CAPG, ATP6V0C, FPR1, CAPNS1, AKAP13, PABPC1, CTSD, ARRB2, RAB31, LTA4H, SERP1, GRN, GNS, ACTB, PKM, ITGB2, ARPC5, MT-ND2, IRAK3, UBE2D3, OSCAR, LST1, FBXL5, AHNAK, FOS, MACROH2A1, SPI1, GAS7, CYBA, TMSB10, ANXA5, CD36, OGFRL1, LILRA5, LAPTM5, CASP1, GM2A, S100A11, CRTAP, NAGK, LSP1, GASK1B, ITGAM, SLC7A7, DUSP6, ATP6AP2, HCLS1, IL6R, SCPEP1, S100A10, GDI2, RASSF2, IGSF6, RTN3, ATP6V1B2, EIF4A1, STK17B, PGD, ATP6V0D1, CTSH, PSAP, CR1, HELZ, MARCHF1, FTH1, GCA, GPCPD1, GNB2, TGFBI, MYO1F, CLTC, SLC11A1, CCNY, PLXNC1, DMXL2, RBM47, QKI, VSIR, CPPED1

Column: gutjnl-74-6-s004.xlsx-blood-Unnamed_11
Genes (473): CD44, SKAP2, HAPSTR1, CR1, LRP10, NAIP, TLR4, CDC42EP3, PROK2, FOLR3, LIMK2, BCL6, JUNB, PADI4, TXNIP, EVI2B, VIM, FCER1G, CSF2RB, NFE2, RGS2, MXD1, SYNE1, TPM4, PIK3AP1, DDX60L, CKLF, TPM3, FMNL1, MARCKS, CAP1, GMFG, ITGB2, PLK3, ACTR3, BST1, PJA2, S100A12, HSPA1B, RIT1, PSMB3, AGTPBP1, ABTB1, GPCPD1, BRI3, ETS2, FAM53C, HSD17B11, PLAC8, KCNJ15, NCF4, VAPA, TIMP1, SIRPA, RNF149, CD53, TRIB1, DNAJB1, PLCG2, PLXNC1, CAB39, THEMIS2, MCL1, TKT, IL18R1, RASSF2, S100A11, PGLYRP1, TNFSF13B, ADGRE5, MMP9, PTPRC, ASAP1, SLC11A1, LYN, OSBPL8, GLRX, ITGAM, FRAT2, CYP4F3, ACSL1, KLF6, AGTRAP, MYL12A, IDI1, SIRPB1, MYO1F, CSF3R, CCPG1, TIMP2, CPPED1, IFRD1, NIBAN1, CLIC1, SMAP2, DNAJA1, PHC2, TSC22D3, SLC25A37, LAMTOR5, IL1R2, ALOX5AP, MAP4K4, ARPC3, FCAR, TREM1, EVI2A, FPR1, TXN, PCNX1, FCGR1A, G0S2, NUP214, METTL9, CD14, PRR13, VASP, SAMSN1, DOCK5, CDC42SE1, IRS2, S100A9, SLA, BLOC1S1, MYADM, JAML, SEC14L1, RNF24, SAT1, ACTR2, UBL5, VNN1, NIN, YPEL5, FNDC3B, NOP10, HCLS1, IGF2R, HLA-E, RALB, TAGLN2, XPO6, TLR2, ADM, MCEMP1, SERPINA1, LRG1, LGALS1, PICALM, ANXA11, BIN2, PPP1R18, SERINC1, CHMP2A, GCA, MMP8, CTSS, AOAH, PAG1, RIPOR2, TUT7, ITM2B, RNASEK, SNX10, ARG1, GBP2, APOBR, CREBRF, SP100, RNASET2, CD63, LCN2, IL4R, FOS, EGR1, STOM, ZFP36L1, FKBP5, HNRNPU, ADGRG3, LAMP2, DUSP1, MSL1, CD93, FCGR2A, PTEN, ACAP2, BASP1, PLAUR, LILRB3, MMP25, RAB27A, IFITM3, STXBP2, AGFG1, ZFP36, IQGAP1, IRF1, AP5B1, RHOG, TET2, CLEC4D, DOK3, CFLAR, VNN2, LAPTM5, SORL1, UBE2D3, SERPINB1, MEGF9, SOD2, MSRB1, GK, PGD, ACSL4, MSN, CD55, CTNNB1, TUBA1A, GNAQ, ANPEP, ZDHHC19, NCF2, H1-2, CARD16, GRINA, CEBPB, NFKBIZ, CD46, DENND3, ARHGDIB, DAZAP2, ITGAX, S100A6, LCP1, ALOX5, CKAP4, HYCC2, HSP90AA1, H3-3B, ARHGAP26, ROCK1, SOCS3, DICER1, RHOA, RAB7A, NFKBIA, RAB31, SMCHD1, HIF1A, AIF1, PRKAR1A, PCBP1, APOBEC3A, CREB5, RGL4, IL2RG, RBMS1, RBPJ, PILRA, GNAI2, JMJD1C, TYMP, LY96, ADGRE2, LILRA6, SLC6A6, GNAI3, UBE2R2, HSPA1A, CLEC4E, BCL2A1, UBE2H, IGSF6, FBXL5, TNFSF10, CAPG, C19orf38, NABP1, MYL6, NAMPT, MKNK1, PLSCR1, PPP1R15A, LBR, MYH9, GNG10, PHF21A, LDHA, BAZ1A, HMGB2, CSGALNACT2, ARPC5, IER3, LST1, UBC, CPD, CXCR1, RHOB, P2RY13, HRH2, SELL, ALPL, H3-3A, ZDHHC18, CD300A, DDX3X, TNFRSF1B, WDFY3, ASAH1, LSP1, FCGR3B, VSIR, MAP2K3, JPT1, PLBD1, VMP1, MAPK14, STX3, FLOT1, NCF1, IL17RA, CXCR4, ACTN1, CAPZA2, WDR26, MYL12B, MGAM, DYNLT1, HP, CYSTM1, PLEK, PPP1R15B, ARLN, PFKFB3, COTL1, LAMTOR4, WAS, CXCL8, LTF, IER2, MYD88, ABHD5, STEAP4, S100A4, RTN4, BAZ2B, ARRB2, TLR1, ATP6V0D1, RNF13, C5AR1, ATP6V1B2, SELPLG, LRRK2, ACTB, CYRIB, CDC42, STAT5B, FTH1, S100P, SSH2, LILRA2, QPCT, PYGL, ATP11B, IFI30, CDA, GYG1, PECAM1, RAB11FIP1, MX2, PNRC1, CXCR2, PTPRE, RBM47, WIPF1, RNF10, IFNGR2, TMEM154, MIDN, TNFAIP3, PELI1, F5, USP32, GAPDH, UBE2B, SVIL, SDCBP, SRPK1, KIF1B, ANXA3, RAP1A, LITAF, ZDHHC20, ASPH, TLE4, R3HDM4, GLIPR2, CDKN2D, LRRFIP1, GABARAP, PFKFB2, MCTP2, BTG1, BTG2, FTL, LILRB2, BRD2, CMTM2, FGR, STK17B, AKAP13, LILRA5, IVNS1ABP, FYB1, CD177, ATP6V0E1, WSB1, C1orf162, RTN3, AQP9, B4GALT5, FLOT2, CST7, CPEB4, SNX18, USP10, ANP32A, CCNL1, PTPN6, NUMB, USP15, GLUL, MAP3K2, FFAR2, OSTF1, CLEC2B, TYROBP, IFNGR1, UBE2D1, PHF20L1, ZNF281, BOD1L1, DYSF, CYP1B1, ADAR, MAP1LC3B, FPR2, ZFAND5, CNN2, CD82, PPP1R12A, CYTH4, HCK, RAC2, SP110, JUN, SH3GLB1, TALDO1, MNDA, PLP2, NFIL3, NRBF2, HLA-C, PGS1, IRAK3, NBN, TLE3, SLC2A3, GPSM3, S100A8, IFITM2

Column: gutjnl-74-6-s004.xlsx-blood-Unnamed_12
Genes (132): SLPI, OAZ1, ARFGEF1, LRRFIP1, SRGN, CFL1, TPM3, TYROBP, ARG1, CAP1, H3-3B, TMEM123, METTL9, H1-4, ACTR2, CD63, CD177, TALDO1, ARPC3, GLRX, MMP8, UGCG, YWHAH, APMAP, SLC2A3, FYB1, EMB, ACTG1, TENT5A, ANXA3, GSN, MYL6, HMGN2, MAPK14, CYSTM1, S100A8, LTF, GYG1, BPI, MT-CO3, LAMP2, ACTR3, LGALS1, MYH9, RTN3, TSPAN2, CTSD, PKM, CYBB, CALM1, MCEMP1, STOM, BST1, MKI67, HMGB2, FTL, S100A6, RFLNB, GMFG, FLOT2, FCER1G, PLSCR1, PLAC8, ALOX5AP, CKAP4, LTA4H, FOLR3, SYNE1, SLC40A1, CCPG1, MNDA, RHOA, KLF6, SERPINB1, CD24, ABCA13, ATP8B4, MSRB1, CNN2, AGTRAP, RAC2, LYZ, CPNE3, S100A11, ANXA1, MS4A3, CHI3L1, GRN, LDHA, IFITM2, LCN2, H1-3, CEACAM6, DEFA3, S100A9, RAB31, ITGAM, GPI, TXN, MEGF9, PRDX5, NCF4, GAPDH, CDA, BLOC1S1, RGL4, P2RY13, LCP1, S100A12, PADI4, ARPC5, IRF2BP2, PGD, TKT, TCN1, LPGAT1, CYP4F3, B4GALT5, LYST, ACTB, VIM, LBR, S100P, GCA, BAZ1A, SRPK1, BASP1, TUBA1B, CEACAM8, PGLYRP1, PYGL, RAB27A

Column: gutjnl-74-6-s004.xlsx-blood-Unnamed_13
Genes (181): HSBP1, FGL2, YBX1, MAFB, WARS1, PRDX1, RXRA, ITGB2, CD52, ADGRE2, RHOC, MT-ND5, ATP2B1, IGSF6, NCF2, ITGA4, CALM2, MT-CO2, PFDN5, HLA-DPA1, GNAI2, FCGR3A, MTSS1, BID, TNFRSF1B, EIF1, CFP, CSF1R, CPVL, LILRB2, TMSB10, CARD16, APLP2, S100A4, FCGRT, PABPC1, LGALS3, VMP1, SLC11A1, MS4A7, EEF1A1, SLC7A7, ANXA2, ITGAL, ZEB2, CYTIP, BCL2A1, RNF149, TYMP, SH3BP2, RABGAP1L, HMOX1, CSTB, FCER1G, IER5, MPEG1, TCF7L2, S100A10, RGS2, ARPC3, MSN, AP1S2, CYBB, BACH1, HLA-DQB1, ANXA5, ADA2, COTL1, GABARAP, CPPED1, JUNB, HLA-DPB1, C1orf162, VSIR, CTSC, HLA-DRA, CD44, VCAN, RNASET2, PTPRC, PYCARD, CD300E, CEBPB, S100A6, SAT1, PECAM1, LYN, PIK3AP1, AHNAK, JAML, CTSZ, CD48, ASAH1, BRI3, ATG3, SLC25A6, SPI1, CASP1, LST1, UTRN, CD68, CDKN1C, S100A11, SERPINA1, SAMHD1, HLA-DRB5, SH3BGRL, NOTCH2, FCN1, GLIPR1, LILRB1, FTH1, NACA, GSTP1, LTA4H, CST3, MAP3K1, TXNIP, UQCRB, CTSB, MYD88, NFKBIZ, TNFAIP2, CX3CR1, CD74, CALHM6, NPC2, DPYSL2, MT-ND3, DUSP6, TNFSF10, ITM2B, TYROBP, ZFAND5, STXBP2, PSAP, HLA-DRB1, MT-CYB, PTPN6, CRIP1, MT2A, HCK, NAP1L1, MT-ND1, CD4, PILRA, CLEC12A, IFITM3, CCDC88A, MEF2C, SCIMP, ZNF106, POU2F2, TIMP1, GRK3, MT-ND2, KCTD12, CLEC7A, CTSS, MTPN, ZFP36L1, PTP4A2, PSME2, PRELID1, MARCHF1, NAAA, VAMP5, PGK1, IFI30, C5AR1, EIF4A1, LRRC25, C9orf72, MT-CO1, LYST, FTL, TUBA1A, EVI2B, LGALS1, AIF1, EMP3

Column: gutjnl-74-6-s004.xlsx-blood-Unnamed_14
Genes (160): RPL15, RPL30, CD52, GNG11, RPLP0, OST4, RPL28, TMSB10, TPT1, RPS10, RPS13, RPL23, RPS27, RPL36A, GIMAP7, IL32, RPL3, TMSB4X, RPL18, RPL11, RPS16, CD48, EEF1B2, TRAT1, RPL29, LTB, RPLP2, HINT1, EDF1, RPL13, NACA, RPL21, RPS19, ISG20, RPL35A, RPS3, EEF1G, BCL11B, RPS9, B2M, RPL23A, PFDN5, RPL41, RPL10A, EIF1, RPL35, RPL4, SKP1, CAVIN2, RPS5, UBA52, CRIP1, GSTK1, TOMM7, RPS20, IL7R, FAU, RPS25, RPL10, SLC25A6, BTF3, SLFN5, PF4, UXT, RPL31, RPL36AL, COMMD6, HSP90AB1, RPL18A, RPL7A, TSTD1, PLAAT4, LCK, LEF1, RPS15A, HSPA8, RPS6, FXYD5, TRAF3IP3, CCR7, RPL39, RPL14, RPSA, RPL34, RPS4X, NOSIP, RPL12, RPS11, EIF3E, CD3E, GIMAP4, RPS15, UQCRB, RACK1, EVL, NPM1, BCL2, RPL26, TLE5, RPL19, LDHB, MT-CYB, APRT, RPL17, EEF1D, SOD1, RPS29, SARAF, RPL6, CD3D, RPS8, EIF3K, RPL27A, RPS24, RPL9, RPL5, RPS12, CD2, RPLP1, TCF7, SRSF5, TOMM20, SNRPD2, COX6C, CD3G, NSA2, RPL7, MYL9, RPS27A, RPS23, RPL37, NCOR2, C12orf57, RPS17, RPL32, HNRNPA1, RPS3A, RPL24, EEF1A1, RPL27, RPL22, RPL38, OCIAD2, RPS14, RPS2, LEPROTL1, RPL13A, RPS21, RPS7, ATP5MG, RPS28, RPL37A, CD27, RPL8, TMA7, RPL36, COX7C, RPS18, GIMAP5, PTMA

Column: gutjnl-74-6-s004.xlsx-blood-Unnamed_15
Genes (336): FAM107B, CSF3R, BMX, SVIP, IFRD1, CYRIB, HIP1, CCPG1, MMP9, DENND3, KLF7, TXN, PIK3AP1, SLC2A3, CHMP2A, AGFG1, GPI, ACTB, ATP6V0C, MAP2K3, FCAR, GNG10, FCN1, CREB5, RNF149, COL17A1, ATP8B4, MMP25, ARG1, PFKFB2, S100A8, SNX10, ARPC2, PLCG2, H1-2, FAR2, MSRB1, CYP4F3, PYGL, PPP1R12A, FCGR2A, EGR1, BLTP1, HP, CTSD, P2RY13, GCA, LPCAT2, QPCT, CLEC12A, GNAI2, HNRNPA2B1, CEACAM8, BCL2A1, RTN3, ALPL, WSB1, CHI3L1, PTK2B, VSIR, NFE2, TPM3, SPTBN1, IER2, CEACAM1, PCMT1, TSC22D3, MGAM, ITGAM, CR1, CPEB4, ADD3, CDKN2D, NABP1, ADSS2, TRIB1, ACTR3, GBA1, SOS2, S100A6, FBXL5, FAM53C, CSGALNACT2, NFKBIZ, VASP, MCL1, PGK1, CCDC125, DHRS9, FKBP1A, INTS6, PKM, GLIPR2, GYG1, PPP1R15A, EMB, GCLM, MAP1LC3B, TCN1, ATP6V0D1, BPI, QSOX1, CD24, ATP11B, GSN, ROCK1, BASP1, STOM, DBNL, LPGAT1, MAPK14, ZDHHC3, ENO1, LDHA, FOXN2, CD177, NIBAN1, FCER1G, LITAF, LTA4H, YWHAZ, C3AR1, CFLAR, RIOK3, STAT3, RHOB, PTBP3, LST1, S100P, YWHAH, IFITM2, IDI1, LAMP2, METTL9, FPR1, SDCBP, BOD1L1, CDA, MXD1, ADGRG3, CD164, KIF1B, LGALS1, GADD45A, TKT, G6PD, SORT1, CAPG, MIDN, HCK, TMEM123, DIAPH1, CYSTM1, ABCA13, CFL1, CMTM6, IER3, IRAK3, CD63, MYL6, LYZ, RTN4, PPP2R5A, MYADM, FRAT2, BCL6, S100A11, ARRB2, MEGF9, RFLNB, UBC, BLOC1S1, LTF, HCLS1, JUN, NIN, TGOLN2, PGD, CAP1, PTPRE, FOLR3, SVIL, IL1R2, PLXNC1, GAPDH, RHOG, GRN, BRI3, FYB1, SAT1, C5AR1, PSMB3, KLF6, PSTPIP2, MCEMP1, CITED2, LSP1, IL17RA, TSPO, VIM, SEMA4A, WDFY3, GMFG, MCTP2, SYNE1, ATP11A, CAST, PIP4P2, NCF4, HNRNPU, HMGN2, UGP2, ALPK1, DDX3X, PRR13, ANXA11, CERT1, PRDX5, CD82, ALOX5, CCNL1, NAMPT, LRRFIP1, RGL4, LYST, VSTM1, PLP2, BST1, CLEC4D, SQOR, AZIN1, ANP32A, BIN2, PLSCR1, MARCKS, ARPC5, LILRB3, ACTN1, APAF1, SERPINA1, HSPA1A, CD55, GLUL, PLAC8, ARHGDIB, PLBD1, SNX3, IGSF6, PHF20L1, STX3, CAMP, COTL1, STXBP2, SKAP2, MYH9, PGLYRP1, FLOT2, CALM1, ANXA3, HSPA1B, ANXA1, MMP8, FOS, CCND3, NCF2, ARFGEF1, ACTR2, ANXA6, APMAP, CNN2, GLRX, DUSP1, MNDA, B4GALT5, LCN2, RNF24, ARPC4, IKZF1, RAB11FIP1, ZFP36, TALDO1, GPSM3, IQGAP1, SLC40A1, RAB31, HMGB2, DYSF, RSBN1, CLINT1, OSCAR, PFKFB3, JAK3, DNAJB1, MYO1F, RAB27A, PFN1, SLA, ORAI2, TSPAN2, FGR, SORL1, ENTPD1, S100A12, LILRA5, PAG1, LRG1, S100A9, ABHD5, RHOA, CPNE3, BAZ2B, LCP1, CYBB, ALOX5AP, RAC2, TRA2B, SAMSN1, HSP90AA1, TUBA1A, LBR, ID2, AGTPBP1, SERPINB1, IVNS1ABP, UGCG, ACSL1, HIF1A, BAZ1A, SRPK1, LDLR, CLEC5A, CKAP4, ACTG1, MBOAT2, PADI4, RETN
